Paper: PMC11059066
Source: Rummagene, which extracts columns of genes from supplementary tables. Genes are given as human symbols even where the study used another organism, and not in the table's order.

Column: fmed-11-1386683.nxml-Table_1-GF
Genes (10): BDNF, BMP2, BMP7, CCN2, ELANE, HGF, NGF, NPY, TFF2, VEGFA
